Gene lists read by software from the paper's tables and supplementary files (Rummagene). Names were converted to human gene symbols, whatever the organism studied; row order is not kept.

Genes (41): A2M, ACTG1, AGRN, ANXA1, CAV1, COL11A1, COL12A1, COL1A1, COL1A2, COL2A1, COL3A1, COL5A1, COL6A3, DKK1, FBN1, FBN2, FN1, KRT1, KRT10, KRT14, KRT5, KRT6A, KRT9, LAMA5, LAMB1, LAMB3, LAMC1, LAMC2, LTF, NID1, NOG, OGN, PLEC, PRELP, SERPINA1, SERPINE1, SERPINE2, TGFBI, TIMP3, VIM, VTN
Column: pnas.202120968.nxml--Gene_symbol
Caption: (GO:0007155), collagen fibril organization (GO:0030199), neutrophil degranulation (GO:0043312), and cornification (GO:0070268)/keratinization (GO:0031424) (Fig. 1C). **Table 1**  The identification of proteins related to cartilage tissue regeneration in AMCOL2A1COL11A1COL1A1COL1A2TGFBINOGAGRNVIMPRELPOGNCOL3A1COL5A1COL6A3COL12A1LAMA5LAMB1LAMB3LAMC1LAMC2PLECFBN1FBN2FN1TIMP3SERPINE2ANXA1NID1SERPINA1SERPINE1A2MKRT1KRT10KRT14KRT5KRT6AKRT9LTFACTG1VTNDKK1CAV1

Genes (372): A2M, A2ML1, ACLY, ACTB, ACTC1, ACTG1, ACTN1, ACTN4, AGRN, AHNAK, AHNAK2, ALDOA, ANXA1, ANXA11, ANXA2, ANXA5, AP2B1, APOB, ARF4, ARL1, ASAH1, ASPH, ATL3, ATP2A2, AZU1, C8B, C9, CANX, CAV1, CAVIN1, CCT4, CD55, CDH1, CDIPT, CHIA, CKAP4, CLDN4, CLTC, COL11A1, COL12A1, COL14A1, COL15A1, COL18A1, COL1A1, COL1A2, COL2A1, COL3A1, COL4A1, COL4A2, COL4A5, COL5A1, COL5A2, COL6A1, COL6A2, COL6A3, COL7A1, COPB2, COPG1, CTNNA1, CTSG, CYB5R1, CYB5R3, CYP2W1, DAD1, DDOST, DDX17, DDX39B, DDX3X, DEFA1, DHRS7, DHX15, DHX9, DKK1, DMBT1, DNAJC11, DPP4, DPT, DPY30, DSG2, DSP, EEF1A1, EFEMP1, ELANE, EMD, ENDOD1, EPPK1, EPS8L2, EZR, F11R, FBLN2, FBN1, FBN2, FGA, FGB, FGG, FLG2, FLNA, FLNB, FLNC, FN1, GAPDH, GDPD3, GJA1, GPNMB, GSDMA, H2AC20, H2AC4, H2AX, H2BC11, H2BC12, H3-3B, H3-7, H3C1, H3C15, H4C1, HACD3, HACL2, HBB, HNRNPA1, HNRNPA2B1, HNRNPA3, HNRNPC, HNRNPD, HNRNPF, HNRNPH2, HNRNPK, HNRNPM, HNRNPR, HNRNPU, HP1BP3, HSD17B11, HSD17B12, HSD3B1, HSPA1B, HSPG2, IMP4, IQGAP1, ITGA2, ITGB1, ITGB4, ITGB5, ITIH1, JUP, KDELR2, KPNA1, KPNA5, KRT1, KRT10, KRT13, KRT14, KRT16, KRT17, KRT18, KRT19, KRT2, KRT24, KRT33B, KRT4, KRT5, KRT6A, KRT7, KRT77, KRT78, KRT8, KRT81, KRT82, KRT84, KRT85, KRT9, LAMA2, LAMA3, LAMA5, LAMB1, LAMB2, LAMB3, LAMC1, LAMC2, LAMP1, LAMP2, LMAN2, LMNA, LMNB1, LRRC17, LTBP1, LTBP4, LTF, LY6G6C, LYZ, MACROH2A1, MAGT1, MATR3, MBOAT7, MEST, MGST3, MOGS, MPO, MT-ND4, MTCH2, MUC16, MYADM, MYH10, MYH14, MYH9, MYO18A, MYO1C, NDP, NID1, NOG, NONO, NPM1, NRM, NUCLEOLIN, NUMA1, OGN, OSTC, P4HB, PCBP1, PCYOX1, PFKL, PGRMC2, PICALM, PKM, PLEC, PLP2, PLS3, POR, POSTN, PPIB, PPL, PPP1CC, PRDX2, PRELP, PRG2, PRKAR2A, PRKDC, PRPF8, PRSS1, PRTN3, PTBP1, PTGES, RAB10, RAB11A, RAB14, RAB18, RAB1A, RAB1B, RAB2A, RAB39A, RAB5A, RAB5B, RAB5C, RAB6A, RAB7A, RAB8A, RAB8B, RAP1B, RHOC, RNASE3, RPL12, RPL13, RPL13A, RPL14, RPL17, RPL18, RPL4, RPL6, RPL7, RPN1, RPN2, RPS11, RPS13, RPS16, RPS18, RPS2, RPS23, RPS24, RPS3A, RPS8, RPS9, RTN4, S100A10, S100A11, S100A4, SAMM50, SEC22B, SEC61A1, SEPTIN2, SEPTIN7, SERPINA1, SERPINA3, SERPINB1, SERPINB2, SERPINB3, SERPINC1, SERPINE1, SERPINE2, SERPINF2, SF3B1, SFPQ, SFTPB, SFXN1, SFXN3, SLC25A11, SLC25A3, SLC25A4, SLC25A5, SLC25A6, SLC27A6, SLC2A1, SLC2A3, SLC44A1, SLC44A2, SLC75A1, SLPI, SNRNP200, SNRPD1, SPCS2, SPTBN1, SSR1, STT3A, STX12, STX7, SUN1, SUN2, SURF4, SYNE2, SYPL1, TAGLN2, TARDBP, TECR, TGFBI, TGM2, THBS1, THSD4, TIMP3, TINAGL1, TM9SF2, TMED2, TMED9, TMEM109, TMEM14C, TMEM167A, TMEM33, TMEM43, TMX4, TNC, TNXB, TOMM40, TOR1AIP1, TPM3, TPM4, TPR, TSPO, TUBA1A, TUBA4A, TUBB, TUBB2B, TUBB4B, TUBB6, TUBB8, UBB, UPK1B, VCAN, VDAC1, VDAC2, VDAC3, VIM, VTN, WFS1, XPO1, XRCC5, ZG16B
Column: pnas.2120968119.sd01.xlsx-sheet_1-Alternate_ID

Paper: PMC8794776
